Paper: PMC12764827
Source: Rummagene, which extracts columns of genes from supplementary tables. Genes are given as human symbols even where the study used another organism, and not in the table's order.

Column: 42003_2025_9228_MOESM4_ESM.xlsx-set_one_mass_spectrometry-IgG-Gene_Name
Genes (500): ABCF1, ACAT1, ACAT2, ACLY, ACO2, ACOT7, ACSL4, ACTA1, ACTG1, ACTN4, ACTR1A, ADSS2, AHCY, AK2, ALDH18A1, ALDH7A1, ALDOA, ALYREF, ANP32E, ANXA1, ANXA2, ANXA5, APEX1, API5, ATAD3B, ATIC, ATP1A3, ATP5F1A, ATP5F1B, ATP5PD, ATP5PO, ATP6V1A, ATXN2L, AZGP1, BSG, BTF3, C1QBP, CALM3, CALML5, CALR, CAND1, CANX, CAPNS1, CAPRIN1, CAPZA1, CARD6, CBR1, CBX3, CCDC124, CCT2, CCT3, CCT4, CCT5, CCT6A, CCT7, CCT8, CD63, CD81, CDC42, CDK1, CDK5RAP1, CDSN, CFAP57, CFL1, CKAP4, CKB, CLIC1, CLPTM1, CLTC, CNDP2, COPG1, CORO1C, CPNE1, CPNE3, CPSF6, CPSF7, CPVL, CS, CSDE1, CSE1L, CSTA, CTSD, CYB5B, CYB5R3, CYRIA, DCD, DCTN2, DDB1, DDOST, DDRGK1, DDX1, DDX17, DDX20, DDX21, DDX39B, DDX3X, DDX5, DDX6, DEK, DHX9, DLD, DLST, DNM1, DNPH1, DPYSL2, DSC3, DSG1, DSP, ECH1, EDIL3, EEF1A2, EEF1B2, EEF1D, EEF1E1, EEF1G, EEF2, EFTUD2, EIF2S3B, EIF3A, EIF3C, EIF3F, EIF3G, EIF3L, EIF4A1, EIF4B, EIF4G1, EIF5A, EIF6, ELAVL1, ENAH, ENO1, ESYT1, ETF1, ETFA, EZR, FARSA, FASN, FAU, FH, FILIP1L, FKBP3, FKBP4, FKBP8, FLNA, FLOT1, FMR1, FRG1, FSCN1, FUBP1, FUS, G3BP1, GANAB, GAPDH, GART, GDI2, GIGYF2, GLO1, GLUD1, GNAT1, GNS, GOT2, GPI, H1-2, H2AC14, H2AC6, H2BC13, H3C13, HARS1, HLA-C, HMGB3, HMGCS1, HNRNPA1, HNRNPA2B1, HNRNPAB, HNRNPC, HNRNPD, HNRNPF, HNRNPH1, HNRNPH3, HNRNPK, HNRNPM, HNRNPR, HNRNPU, HSD17B4, HSP90AA1, HSP90AB1, HSP90B1, HSPA1B, HSPA4, HSPA5, HSPA6, HSPA8, HSPA9, HSPD1, HYOU1, IDH1, IGF2BP1, IKZF3, ILF2, ILF3, IMPDH2, IPO5, IQGAP1, IRGQ, ISYNA1, ITGB1, JUP, KATNAL2, KHDRBS1, KHSRP, KIF5C, KPNA2, KPNB1, KPRP, KRT18, KRT2, KRT6B, LACRT, LAMP1, LARS1, LASP1, LBR, LCN1, LDHA, LDHB, LGALS1, LMNA, LMNB1, LONP1, LPCAT1, LRPPRC, LRRC47, LRRC59, LTF, LYZ, M6PR, MAP4, MAPRE1, MAT2A, MATR3, MCM2, MCM3, MCM4, MCM5, MCM7, MDH1, MDH2, MRPL40, MSN, MT-CO2, MYH10, MYH9, MYL12A, MYL6, NACA, NAP1L1, NAP1L4, NASP, NME2, NMT1, NONO, NPEPPS, NPM1, NSFL1C, NUCKS1, NUCLEOLIN, NUDT19, NYNRIN, OAT, OLA1, P4HB, PA2G4, PABPC1, PABPC4, PAIP1, PARK7, PARP1, PCBP1, PCBP2, PCNA, PDCD5, PDHB, PDIA3, PDIA4, PDIA6, PDLIM1, PEBP1, PELP1, PFDN2, PFN1, PGAM1, PGD, PGK1, PHB1, PHB2, PHGDH, PIGR, PIN1, PIP, PKM, PKP1, PLD3, PLS1, POLDIP3, POLR1F, POR, POTEE, PPA1, PPIA, PPIB, PPIL4, PRDX2, PRDX4, PRDX6, PRKCSH, PRMT1, PRPF8, PSMA1, PSMA3, PSMA4, PSMA6, PSMB5, PSMB6, PSMC1, PSMC3, PSMC4, PSMD11, PSMD3, PSMD7, PSMD8, PSPC1, PTBP1, PTK7, PTTG1IP, PUF60, QARS1, RAB1A, RAB3GAP1, RAB6B, RAB8A, RACK1, RANGAP1, RBBP7, RBM39, RBM4, RCC1, RCC2, RGPD4, RGSL1, RPL10A, RPL11, RPL12, RPL13, RPL17, RPL21, RPL22, RPL23A, RPL24, RPL26L1, RPL27, RPL27A, RPL29, RPL3, RPL31, RPL35, RPL36AL, RPL4, RPL5, RPL6, RPL7, RPL7A, RPL8, RPL9, RPLP1, RPN1, RPN2, RPS10, RPS13, RPS14, RPS15, RPS16, RPS17, RPS18, RPS19, RPS2, RPS20, RPS24, RPS25, RPS26, RPS3, RPS3A, RPS4X, RPS7, RPS9, RPSA, RTCB, RTN4, RUVBL2, S100A11, S100A8, S100A9, SARNP, SBSN, SCAMP3, SDHA, SEC22B, SEPTIN2, SERBP1, SERPINB3, SERPINH1, SET, SF1, SF3B3, SFPQ, SFXN1, SH3GL2, SHMT2, SLC25A23, SLC25A24, SLC25A3, SLC25A6, SLC3A2, SMARCE1, SMC3, SND1, SNRPD1, SPATA7, SPTBN1, SRP14, SRP68, SRPRB, SRSF2, SRSF3, SRSF5, SSB, SSBP1, SSR4, STIP1, STMN1, STOML2, STRAP, STX12, STX7, SUB1, SYAP1, SYNCRIP, TAGLN2, TALDO1, TARS1, TBCA, TCP1, TFAM, TFAP2D, TFRC, TGM3, TIAL1, TKT, TLN1, TMA16, TMPO, TMX1, TNPO1, TPI1, TPM4, TRAP1, TRIM28, TTYH3, TUBA1C, TUBA4A, TUBB, TUBB2A, TUBB2B, TUBB4B, TUBB6, TUBG2, TUFM, TXN, TXNDC5, U2AF2, UBA1, UBA52, UBE2N, UPF1, UQCRC1, UTS2, VARS1, VAT1, VCL, VCP, VDAC1, VDAC2, VIM, WDR1, XRCC5, XRCC6, YBX1, YWHAE, YWHAG, YWHAQ, YWHAZ

Column: 42003_2025_9228_MOESM4_ESM.xlsx-set_one_mass_spectrometry-HuB-GeneName
Genes (424): ABCE1, ACP1, ACTG1, AIFM1, AK2, ALDH18A1, ALDOA, ANKRD17, ANP32A, ANXA1, ANXA2, ANXA5, ANXA6, ARCN1, ARHGDIA, ATAD3A, ATAD3B, ATIC, ATP1A3, ATP5F1A, ATP5F1B, ATP5PO, ATXN2L, AZGP1, BAG6, BCAP31, BCAS2, BLMH, BTF3, C1QBP, CA2, CACYBP, CAPNS1, CAPZA1, CASP14, CBR1, CCDC124, CCDC43, CCT2, CCT3, CCT4, CCT5, CCT6A, CCT7, CCT8, CD81, CDK2, CDSN, CFAP57, CFL1, CKAP4, CLIC1, CLTC, COASY, COPA, CORO1C, COX5A, CPNE3, CPSF1, CPSF6, CSNK2B, CSTA, CYB5B, CYB5R3, CYC1, DBF4B, DCD, DDX5, DHX9, DNPH1, DPYSL2, DSG1, DSP, ECH1, ECHS1, ECI1, EDIL3, EEF1B2, EEF1E1, EEF2, EIF3A, EIF3D, EIF3K, EIF3L, EIF4H, EIF5A, EIF5B, EIF6, ELAVL1, ELAVL2, EMD, ENO1, EPB41L2, EPRS1, FAHD1, FAM32A, FARSB, FAU, FKBP3, FLNA, FRG1, FUBP3, G3BP1, GAPDH, GATD3, GDI2, GGA1, GGCT, GLO1, GSTP1, GTF2F1, H1-10, H1-2, H2AC14, H2BC13, H3C13, H4C1, HACL2, HDGFL3, HDLBP, HEXB, HINT1, HMGB1, HMGB2, HMGB3, HNRNPA1, HNRNPA2B1, HNRNPC, HNRNPD, HNRNPH3, HNRNPK, HNRNPL, HNRNPM, HNRNPR, HNRNPU, HPRT1, HSD17B10, HSD17B4, HSP90AB1, HSPA1B, HSPA5, HSPA6, HSPA8, HSPB1, HSPD1, HYOU1, IARS1, IGF2BP1, IGF2BP3, IGLL5, INTS1, IQGAP1, IRGQ, JUP, KLHDC4, KPNA6, KPRP, KRT2, KRT6B, KTN1, LARP1, LARS1, LCN1, LCP1, LDHA, LDHB, LGALS7, LMNA, LMNB1, LMNB2, LRPPRC, LRRC47, LRRC59, LRRC74B, LSM12, LTF, LYZ, MAN2B1, MAPRE1, MDH2, METAP2, MFAP1, MIF, MINPP1, MLEC, MMAB, MMGT1, MRPL2, MRPL46, MRPL48, MTPN, MYBBP1A, MYH9, MYL12A, MYL6, NACA, NARS1, NASP, NAXE, NDUFS3, NDUFV2, NIPSNAP2, NLRC4, NME2, NMT1, NONO, NPM1, NUCLEOLIN, NUDT21, NUP155, P4HA1, P4HB, PABPC1, PAFAH1B3, PAPSS2, PARK7, PARP1, PCBP1, PCBP2, PCMT1, PCNA, PDCD5, PDCD6, PDHB, PDLIM1, PELP1, PFAS, PFN1, PGAM1, PGLS, PGM1, PGRMC1, PHB1, PHB2, PIGS, PIN1, PIP, PKM, PLS3, PNP, POLR1F, PPA1, PPIA, PPIB, PPIL4, PPP2CA, PPP2R1A, PPP2R3B, PRDX1, PRDX2, PRDX3, PRDX4, PRDX6, PRPF38B, PRPS1, PSMA2, PSMA3, PSMA4, PSMA5, PSMA6, PSMA7, PSMB1, PSMB2, PSMB3, PSMB4, PSMB6, PSMD10, PSMD14, PSMD3, PSMD8, PSME3, PSPC1, PTBP1, PTRHD1, PUF60, PYM1, RAB11A, RAB14, RAB1B, RAB5C, RAB6B, RAB8A, RAN, RANBP1, RANGAP1, RARS1, RBM39, RBM42, RETREG3, RGPD4, RHOA, RPA1, RPL10A, RPL10L, RPL11, RPL12, RPL13, RPL15, RPL17, RPL18, RPL19, RPL21, RPL22, RPL23, RPL27, RPL27A, RPL29, RPL31, RPL35, RPL35A, RPL36AL, RPL38, RPL5, RPL6, RPL7, RPL9, RPLP0, RPLP1, RPN1, RPN2, RPS10, RPS12, RPS13, RPS14, RPS15, RPS15A, RPS16, RPS17, RPS18, RPS19, RPS20, RPS25, RPS26, RPS29, RPS3, RPS3A, RPS4X, RPS5, RPS6, RPS7, RPS8, RTRAF, S100A8, S100A9, SAR1B, SARNP, SARS1, SART1, SBSN, SCAMP3, SDHA, SEC22B, SERPINB3, SF3A3, SF3B2, SF3B3, SFN, SFPQ, SFXN1, SLC25A10, SLC25A11, SLC25A3, SLC25A6, SMC1A, SMC3, SNRPB2, SNRPD1, SNRPE, SNRPN, SNX27, SPTAN1, SQSTM1, SRP14, SRPRB, SRSF1, SRSF2, SSBP1, STIP1, SUB1, SULT1A2, SUMF2, SYNCRIP, TALDO1, TBCA, TBCB, TFAM, TGM3, TIMM13, TKT, TMA16, TMED9, TPD52L2, TPI1, TPM4, TSFM, TUBA1C, TUBB, TXN, U2AF2, UBA1, UBA52, UBE2N, UBQLN1, UCHL1, UPF3B, USP14, USP39, VAPA, VARS1, VDAC1, VDAC2, VDAC3, VIM, WDR1, XRCC6, YME1L1, YWHAB, YWHAE, YWHAG, YWHAH, YWHAQ, YWHAZ, ZACN, ZNF593

Column: 42003_2025_9228_MOESM4_ESM.xlsx-set_two_mass_spectrometry-IgG-GeneName
Genes (129): ACTG1, ALDOA, ALYREF, ANXA2, APOC3, ARL6IP4, ATP5F1A, AZGP1, CALM3, CALML5, CASP14, CCDC124, CDSN, CILP, CPSF6, CRIPT, CSRP2, CSTA, CTSD, DBF4B, DCD, DEK, DSC1, DSG1, DSP, EIF1AX, ENO1, ESRRA, FAU, FRG1, GAPDH, GPR37, H1-6, H2AC14, H2BC13, H4C1, HBA1, HBB, HMGA1, HMGA2, HMGB2, HMGN2, HNRNPU, HSPA1B, HSPA5, HSPA6, HSPA8, HSPA9, HSPB1, HSPD1, JUP, KRT2, LCN1, LDHB, LYZ, MAZ, MIF, MRPL14, MRPL40, MRPL48, NACA, NME2, NOL7, NOLC1, NSUN7, NUDT21, PCMT1, PEAK1, PHF6, PIP, POLDIP3, PPIB, PPIL4, PRDX1, PRR3, RCC2, RPL11, RPL13, RPL17, RPL22, RPL23, RPL23A, RPL24, RPL27A, RPL29, RPL31, RPL35, RPL38, RPL8, RPL9, RPS11, RPS13, RPS14, RPS15, RPS15A, RPS16, RPS17, RPS18, RPS19BP1, RPS20, RPS25, RPS29, RPS3, RPS3A, RPS4X, RPS7, RPS8, RPSA, S100A7, S100A8, S100A9, SART1, SBSN, SERPINB3, SPATA7, SUB1, SYNM, TAS2R40, TFAM, TGM1, TGM3, TMA16, TRIM75, TUBA1C, TUBB, TUFM, TXLNB, UBA52, YME1L1

Column: 42003_2025_9228_MOESM4_ESM.xlsx-set_two_mass_spectrometry-HuB-GeneName
Genes (610): ABCE1, ABCF1, ACAT1, ACAT2, ACLY, ACTA1, ACTG1, ACTN4, AHCY, AIFM1, AIMP1, AIMP2, AK2, AKR1A1, ALDH18A1, ALDH1B1, ALDOA, ALYREF, ANKRD35, ANP32A, ANP32E, ANXA2, ANXA5, ANXA6, APEX1, ARF1, ARHGDIA, ARL6IP4, ASNS, ATIC, ATP1A3, ATP1B3, ATP5F1A, ATP5F1B, ATP5F1C, ATP6V1E1, ATP8A2, AZGP1, BCAP31, BRD2, BSG, BTF3, BUD23, C11orf98, C1QBP, CA2, CACYBP, CALM3, CALML5, CALR, CAND1, CANX, CAP1, CAPRIN1, CAPZA1, CASP14, CAT, CBR1, CBS, CCDC124, CCDC137, CCDC47, CCT2, CCT3, CCT4, CCT5, CCT6A, CCT7, CCT8, CDC37, CDC5L, CDK1, CDSN, CDV3, CFL2, CHORDC1, CHTOP, CKAP5, CKB, CLIC1, CLNS1A, CLTA, CLTC, COPG1, COX4I1, COX5A, CPSF6, CPSF7, CRIPT, CRKL, CS, CSDE1, CSE1L, CSRP2, CSTA, CTSD, CUBN, CYB5R3, DCD, DCTN2, DDX17, DDX39A, DDX3X, DDX46, DDX5, DDX6, DEK, DHX15, DHX9, DIS3, DLD, DNAH5, DNAJA1, DNAJA3, DNAJC8, DSC1, DSC3, DSG1, DSP, DUT, DYNC1H1, ECHS1, ECI1, EEF1A1, EEF1B2, EEF1D, EEF1G, EEF2, EIF1AX, EIF2S3, EIF3A, EIF3B, EIF3C, EIF3F, EIF3G, EIF3H, EIF3I, EIF3L, EIF4A1, EIF4B, EIF4G1, EIF4G2, EIF4H, EIF5A, ELAVL1, ELAVL2, EMD, ENAH, ENO1, EPRS1, ERP29, ESD, ESYT1, ETFA, EWSR1, EXOSC4, FAM32A, FAM76B, FASN, FAU, FEN1, FIP1L1, FKBP10, FKBP3, FKBP4, FLNA, FLNB, FRA10AC1, FRG1, FSAF1, FUBP1, FUS, G3BP1, GANAB, GAPDH, GDI2, GLA, GLO1, GLOD4, GLUD2, GMPS, GNPDA1, GOT2, GPR37, GPRIN3, GRN, GRPEL1, GSTP1, GTF2E2, GTF2I, H1-10, H1-2, H2AC14, H2BC13, H3-5, HACD3, HADH, HADHA, HADHB, HDGF, HDGFL3, HINT1, HMGA1, HMGA2, HMGB1, HMGB2, HMGB3, HMGCS1, HMOX1, HNRNPA1, HNRNPA2B1, HNRNPA3, HNRNPAB, HNRNPC, HNRNPD, HNRNPF, HNRNPK, HNRNPL, HNRNPM, HNRNPR, HNRNPU, HPRT1, HSD17B10, HSD17B4, HSP90AA1, HSP90AB1, HSP90B1, HSPA1B, HSPA4, HSPA5, HSPA6, HSPA8, HSPA9, HSPB1, HSPD1, HSPE1, HSPH1, HTATSF1, IARS1, IGF2BP1, ILF2, ILF3, IMMT, IMPDH2, INTS1, IPO4, IPO5, IPO7, IQGAP1, ISOC1, JUP, KCTD12, KHDRBS1, KHSRP, KIF27, KPNA2, KPNB1, KRT2, LARP1, LBR, LCN1, LDHA, LDHB, LGALS7, LMNB1, LRPPRC, LRRC47, LRRC59, LTA4H, LTF, LTV1, LUC7L2, LYZ, MAP4, MAPRE1, MARCKS, MARCKSL1, MAT2A, MAT2B, MATR3, MAZ, MCM2, MCM3, MCM4, MCM6, MCM7, MDH2, MFAP1, MIF, MORF4L2, MPG, MRPL14, MRPL40, MRPL46, MRPS35, MT-CO2, MTAP, MTHFD1, MYH9, MYL1, MYL12A, MYL6, NAA10, NAA50, NACA, NANS, NAP1L1, NAP1L4, NARS1, NASP, NDUFS3, NDUFV2, NEFH, NKAP, NME2, NOL7, NOLC1, NONO, NOP16, NPEPPS, NPM1, NUCKS1, NUCLEOLIN, NUDC, NUDT21, NUP93, NUSAP1, OAT, OLA1, OTUB1, P4HB, PA2G4, PABPC1, PABPC4, PAICS, PARP1, PCBP1, PCBP2, PCMT1, PCNA, PDAP1, PDHB, PDIA3, PDIA4, PDIA6, PDLIM1, PFAS, PFDN2, PFN1, PGAM1, PGK1, PGRMC1, PGRMC2, PHB1, PHB2, PHF6, PHGDH, PIP, PKM, PLS3, PNN, POLDIP3, POLR1F, PPA1, PPA2, PPIA, PPIB, PPIL4, PPP1CA, PPP1CC, PPP2CA, PPP2R1A, PPP5C, PPT1, PRDX1, PRDX2, PRDX3, PRDX4, PRDX6, PRKCSH, PRKDC, PRPF19, PRPF3, PRPS1, PSAT1, PSIP1, PSMA1, PSMA3, PSMA5, PSMB1, PSMB2, PSMD14, PSMD2, PSMD4, PSMD6, PSMD7, PSME3, PSMF1, PTBP1, PTMA, PUF60, PYCR2, QKI, RAB5C, RACK1, RAN, RANBP1, RANGAP1, RARS1, RBBP7, RBM14, RBM25, RBM3, RBM39, RBM42, RCC1, RCC2, RDX, RNASET2, RNH1, RNPS1, RPL10, RPL10A, RPL11, RPL12, RPL13, RPL14, RPL15, RPL17, RPL18, RPL19, RPL21, RPL22, RPL22L1, RPL23, RPL23A, RPL24, RPL26, RPL27, RPL27A, RPL28, RPL29, RPL3, RPL31, RPL32, RPL35, RPL36, RPL38, RPL4, RPL5, RPL6, RPL7, RPL7A, RPL8, RPL9, RPLP0, RPLP1, RPLP2, RPN1, RPS10, RPS11, RPS12, RPS13, RPS14, RPS15, RPS15A, RPS16, RPS17, RPS18, RPS19, RPS2, RPS20, RPS23, RPS25, RPS27, RPS3, RPS3A, RPS4X, RPS5, RPS6, RPS7, RPS8, RPSA, RRM2, RRP1B, RRP36, RRP7A, RTCB, RTRAF, RUVBL1, RUVBL2, S100A7, S100A8, S100A9, SAE1, SAP30BP, SARNP, SART1, SBSN, SCAMP3, SEC13, SEPTIN2, SERBP1, SERPINB12, SERPINB3, SERPINH1, SET, SF1, SF3A3, SF3B1, SF3B2, SF3B3, SF3B6, SFPQ, SFXN1, SHMT2, SLC16A1, SLC1A5, SLC25A3, SLC25A5, SLC25A6, SLC3A2, SMN1, SNRPA, SNRPD1, SNRPE, SPTBN1, SRP14, SRRM1, SRSF1, SRSF2, SRSF3, SRSF5, SRSF7, SSB, SSBP1, STIP1, STOML2, SUB1, SUGT1, SUPT16H, SYNM, SYPL1, TAGLN2, TALDO1, TBCA, TCOF1, TCP1, TFAM, TGM3, TKT, TLN1, TMA16, TMPO, TOMM22, TOMM34, TPI1, TPM4, TPR, TRAP1, TRIM28, TRIM4, TUBA1C, TUBB, TUBB4B, TUBB6, TUFM, TXLNB, TXN, U2AF1, U2AF2, UBA1, UBA52, UBAP2L, UBE2N, UBQLN1, UCHL1, UCK2, UPF1, UPF3B, UQCRC1, UQCRC2, UTS2, VAPA, VAT1, VCL, VCP, VDAC1, VDAC2, WARS1, WBP11, WDR1, XRCC5, XRCC6, YARS1, YBX1, YBX3, YWHAB, YWHAE, YWHAG, YWHAH, YWHAQ, YWHAZ, ZC3H15, ZC3H6, ZMYM3, ZNF207, ZNF346, ZNF593, ZYX

Column: 42003_2025_9228_MOESM5_ESM.xls-set_one_mass_spectrometry-IgG-Gene_Name
Genes (444): ABCF1, ACAT1, ACLY, ACO2, ACOT7, ACTB, ACTN4, ACTR1B, ADCY10, ADSS2, AHCY, AIFM1, AK2, ALB, ALDH7A1, ALDOA, ALYREF, ANP32E, ANXA1, ANXA2, ANXA5, AP1B1, ATAD3B, ATIC, ATP1B3, ATP5F1A, ATP5F1B, ATP5PD, ATP5PO, ATXN2L, AZGP1, BLMH, BSG, BTF3, C1QBP, CALM1, CALR, CAND1, CANX, CAP1, CAPZA2, CBR3, CBX3, CCDC124, CCT2, CCT3, CCT4, CCT5, CCT6A, CCT7, CCT8, CD81, CDC42, CDK1, CDSN, CFL1, CKAP4, CKB, CLIC1, CLPTM1, CLTC, CNDP2, COPG1, CPNE1, CPSF7, CS, CSDE1, CSE1L, CSTA, CTSD, CYB5B, CYB5R3, DCD, DCTN2, DDB1, DDOST, DDX1, DDX17, DDX21, DDX39A, DDX3X, DDX5, DEK, DHX9, DLD, DLST, DNM1L, DNM2, DNPH1, DSG1, DSP, ECH1, ECHS1, EEF1B2, EEF1G, EEF2, EGFR, EIF3CL, EIF3F, EIF3L, EIF4A1, EIF4B, EIF5A, EIF6, ENO1, ENO2, EPHX1, EPRS1, ESYT1, ETF1, ETFA, EZR, FARSA, FASN, FH, FKBP4, FKBP8, FLG2, FLNA, FRG1, FUBP1, G3BP1, GANAB, GAPDH, GART, GDI2, GIGYF2, GLO1, GLUD1, GOT2, GPI, GPR37, H1-3, H2AC11, H2BC13, H3C15, H4C1, HADHA, HARS1, HBA1, HBD, HLA-A, HMGB3, HNRNPA1, HNRNPA2B1, HNRNPAB, HNRNPC, HNRNPD, HNRNPF, HNRNPH1, HNRNPH2, HNRNPH3, HNRNPK, HNRNPM, HNRNPR, HNRNPU, HRNR, HSD17B4, HSP90AA1, HSP90AB1, HSP90B1, HSPA1A, HSPA5, HSPA8, HSPA9, HSPD1, HYOU1, IDH1, IGF2BP1, IL23R, ILF2, ILF3, IMPDH2, IPO5, IRGQ, ISYNA1, ITGB1, JUP, KHDRBS1, KHSRP, KIF5A, KPNA2, KPNB1, KPRP, KRT1, KRT10, KRT13, KRT14, KRT16, KRT17, KRT18, KRT19, KRT2, KRT36, KRT5, KRT6A, KRT6B, KRT7, KRT72, KRT77, KRT78, KRT8, KRT84, KRT9, LAMP1, LARS1, LBR, LCN1, LDHA, LDHB, LGALS1, LMNA, LPCAT1, LRPPRC, LRRC59, LTF, LYZ, M6PR, MAPRE1, MARS1, MATR3, MCM2, MCM3, MCM4, MCM5, MCM7, MDH1, MDH2, MRPL12, MSN, MT-CO2, MYH10, MYH9, MYL12B, MYL6, NACA, NAP1L1, NAP1L4, NASP, NIBAN2, NME2, NONO, NPM1, NUCLEOLIN, NUDT19, OAT, OCIAD1, OLA1, P4HB, PA2G4, PABPC1, PABPC4, PARK7, PARP1, PATJ, PCBP1, PCBP2, PCNA, PDCD5, PDHB, PDIA3, PDIA4, PDIA6, PDLIM1, PELP1, PFKL, PFN1, PGAM1, PGD, PGK1, PHB1, PHB2, PHGDH, PIP, PKM, PKP1, PLD3, POLDIP3, POLR1F, PPA1, PPIA, PPIB, PPIL4, PPP1R7, PPP2R1A, PRDX1, PRDX2, PRDX4, PRDX6, PRKCSH, PRPF40A, PSMA1, PSMA3, PSMA6, PSMB6, PSMC1, PSMC4, PSMD11, PSMD3, PSMD7, PTBP1, PTTG1IP, QARS1, RAB10, RAB8A, RACK1, RAD23A, RAD23B, RARS1, RBBP7, RBM39, RCC1, RETREG3, RGPD3, RPL10A, RPL11, RPL12, RPL13, RPL17, RPL18, RPL21, RPL22, RPL23, RPL23A, RPL24, RPL27, RPL27A, RPL29, RPL3, RPL31, RPL36AL, RPL4, RPL5, RPL6, RPL7, RPL7A, RPL9, RPLP1, RPN1, RPS10, RPS13, RPS15, RPS17, RPS18, RPS19, RPS2, RPS20, RPS24, RPS25, RPS27A, RPS3, RPS3A, RPS4X, RPS7, RPS9, RPSA, RTCB, RTN4, S100A11, S100A8, S100A9, SARNP, SBF1, SCAMP3, SDHA, SEC22B, SEPTIN2, SEPTIN7, SERPINB3, SERPINH1, SETSIP, SF1, SF3B2, SF3B3, SFPQ, SHMT2, SLC25A24, SLC25A3, SLC25A6, SLC39A7, SMC3, SND1, SNRPD1, SRGAP3, SRP14, SRPRB, SRSF3, SRSF5, SRSF8, SSB, STAG3, STIP1, STMN1, STOML2, STRAP, STX12, STX7, SUB1, SYNCRIP, TAGLN2, TALDO1, TARDBP, TARS1, TBCA, TCP1, TFAM, TFAP2D, TGM3, TIAL1, TKT, TMA16, TMPO, TOMM40, TOR1AIP1, TPI1, TPM4, TRAP1, TRIM28, TUBA1B, TUBA1C, TUBA4A, TUBB, TUBB2A, TUBB4B, TUBG2, TUFM, TXNDC5, UBA1, UBA2, UBE2NL, UQCRC1, VARS1, VCL, VCP, VDAC1, VDAC2, VIM, XRCC5, XRCC6, YWHAE, YWHAG, YWHAQ, YWHAZ, ZNF277

Column: 42003_2025_9228_MOESM5_ESM.xls-set_one_mass_spectrometry-HuB-Gene_Name
Genes (419): A2M, ABCE1, ACLY, ACTB, ADCY10, AGPAT1, AIFM1, AK2, AKR1A1, ALB, ALDOA, ANP32A, ANXA1, ANXA2, ANXA5, ANXA6, ARCN1, ARHGDIA, ATAD3B, ATIC, ATP2A2, ATP5F1A, ATP5F1B, ATP5PD, ATP5PO, ATXN2L, AZGP1, BAG6, BCAP31, BLMH, BOP1, BTF3, C1QBP, CALML5, CAPNS1, CAPZA1, CARD6, CASP14, CBR1, CCDC124, CCDC43, CCT3, CCT5, CCT6A, CCT7, CCT8, CD81, CDK3, CDSN, CFL1, CHCHD3, CHTOP, CKAP4, CLIC1, CLTC, COASY, COPA, CORO1C, COX5A, CPNE3, CPSF1, CPSF6, CSTA, CYB5R3, CYC1, DCD, DDX5, DHX9, DNPH1, DSG1, DSP, ECH1, ECHS1, ECM2, EEF1B2, EEF1E1, EEF2, EIF3A, EIF3D, EIF3K, EIF3L, EIF5A, EIF5B, EIF6, ELAVL1, ELAVL2, EMC2, ENO1, EPB41L2, EPRS1, ERP29, ETFB, FAHD1, FARSB, FAU, FLG2, FLNA, FRG1, FUBP3, G3BP1, GAPDH, GATD3, GDI1, GGCT, GLO1, GPR37, GSTP1, GTF2F1, H1-10, H1-3, H2AC11, H2BC26, H3C15, HACL2, HBB, HDGFL3, HDLBP, HEXB, HEXIM1, HINT1, HMGB1, HMGB3, HNRNPA1, HNRNPA2B1, HNRNPC, HNRNPF, HNRNPH3, HNRNPK, HNRNPM, HNRNPR, HNRNPU, HPRT1, HRNR, HSD17B10, HSD17B4, HSP90AB1, HSPA1A, HSPA5, HSPA8, HSPB1, HSPD1, HYOU1, IARS1, IDI1, IGF2BP1, IGF2BP3, IL23R, IQGAP1, IRGQ, IRS4, JPT2, JUP, KIF27, KLHDC4, KPNA5, KPRP, KRT1, KRT10, KRT13, KRT14, KRT16, KRT17, KRT18, KRT19, KRT2, KRT5, KRT6A, KRT6B, KRT7, KRT77, KRT78, KRT8, KRT9, KTN1, LARP1, LARS1, LCN1, LCP1, LDHA, LDHB, LGALS7, LMNA, LMNB2, LRPPRC, LRRC47, LRRC59, LTF, LYZ, MAPRE1, MCCC2, MDH1, MDH2, METAP2, MFAP1, MIF, MLEC, MMAB, MMGT1, MPST, MRPL46, MYH9, MYL12B, MYL6, NACA, NARS1, NASP, NAXE, NDUFS3, NDUFV2, NIBAN2, NIPSNAP2, NME2, NMT1, NOMO2, NONO, NPAS2, NPM1, NUCLEOLIN, NUDT21, NUP155, P4HB, PAFAH1B3, PAPSS2, PARK7, PARP1, PATJ, PCBP1, PCBP2, PCMT1, PCNA, PDCD5, PDCD6, PDHB, PDIA5, PDLIM1, PELP1, PFN1, PGAM1, PGLS, PGM1, PGM2, PGRMC1, PHB1, PHB2, PIGS, PIP, PKM, PKP1, PLS3, PNP, POLR1F, PPA1, PPIA, PPIB, PPIL4, PPP2CB, PPP2R1A, PRDX1, PRDX3, PRDX4, PRDX6, PRPS1L1, PSMA1, PSMA2, PSMA3, PSMA4, PSMA5, PSMA6, PSMA8, PSMB1, PSMB2, PSMB3, PSMB4, PSMB6, PSMD10, PSMD14, PSMD3, PSME3, PSPC1, PTBP1, PUF60, PYM1, RAB11B, RAB14, RAB1A, RAB5C, RAB8A, RAN, RANBP1, RANGAP1, RARS1, RBM39, RBM42, RETREG3, RGPD3, RHOC, RO60, RPA1, RPL10A, RPL10L, RPL11, RPL12, RPL13, RPL13A, RPL15, RPL17, RPL18, RPL19, RPL21, RPL22, RPL23, RPL24, RPL27, RPL27A, RPL29, RPL31, RPL32, RPL38, RPL5, RPL6, RPL7, RPL9, RPLP0, RPN1, RPN2, RPS10, RPS12, RPS13, RPS14, RPS15, RPS16, RPS17, RPS18, RPS19, RPS20, RPS24, RPS25, RPS27A, RPS3, RPS3A, RPS4X, RPS5, RPS7, RPS8, RTRAF, S100A8, S100A9, SAR1A, SARNP, SARS1, SBSN, SCAMP3, SCFD1, SDHA, SEC22B, SERPINB3, SF3A3, SF3B3, SFXN1, SLC25A10, SLC25A11, SLC25A3, SLC25A6, SMARCC2, SMC1A, SNRPB2, SNRPD1, SNRPE, SPTAN1, SPTBN1, SRM, SRP14, SRPRB, SRSF1, SRSF8, SSBP1, STIP1, SUB1, SUMF2, SYNCRIP, TALDO1, TBCA, TBCB, TFAM, TIMM13, TKT, TMA16, TMED9, TPD52L2, TPI1, TPM4, TSFM, TUBA1A, TUBB, TXN, U2AF2, UBE2NL, UBQLN2, UCHL1, UGGT1, UPF1, UPF3B, USP14, USP39, VAMP3, VARS1, VDAC1, VDAC2, VDAC3, VIM, WDR1, XRCC6, YME1L1, YWHAB, YWHAE, YWHAG, YWHAH, YWHAQ, YWHAZ
